Paper: PMC2768733
Gene lists read by software from the paper's tables and supplementary files (Rummagene). Names were converted to human gene symbols, whatever the organism studied; row order is not kept.

Column: 1472-6807-9-64.nxml--Gene_symbol
Caption: at least one of the selected loop combinations, and the Census set consists of **4**  Human cancer genes containing potential all-parallel G-quadruplexesAKT1ASPSCR1ATF1BCL3BRCA2CARD11CDH11CLTCL1ELNEPS15ERCC2ETV6FGFR3FNBP1FOXP1FSTL3GATA1HIP1HOXA11HOXA13HOXA9IGK@IRF4JAZF1LHFPMLLT6MSI2MSNMUC1MYCL1MYCNMYCPIM1POU2AF1PTENRANBP17RAP1GDS1RETSEPT6SFRS3SS18L1TAF15TCF12TMPRSS2TRIM33TSHRZNFN1A1
Genes (47): MSI2 ATF1 TCF12 ASPSCR1 MLLT6 BRCA2 CDH11 PIM1 JAZF1 AKT1 MSN RAP1GDS1 FOXP1 FNBP1 SEPTIN6 TRIM33 FSTL3 HOXA11 HIP1 BCL3 RANBP17 MYCL PTEN FGFR3 GATA1 MUC1 IGK HOXA9 POU2AF1 TMPRSS2 IKZF1 CLTCL1 HOXA13 TAF15 SRSF3 CARD11 MYCN ERCC2 MYC ETV6 ELN TSHR SS18L1 EPS15 IRF4 LHFPL6 RET
